Gene lists read by software from the paper's tables and supplementary files (Rummagene). Names were converted to human gene symbols, whatever the organism studied; row order is not kept.

Genes (1816): AACS, ABAT, ABCA2, ABCA7, ABCB8, ABCC1, ABCC5, ABCC8, ABCD1, ABHD14A, ABHD14A-ACY1, ABHD4, ABR, ABTB1, ACBD4, ACBD5, ACBD6, ACBD7, ACE, ACOT8, ACP2, ACP6, ACSF3, ACTA2, ACVR1B, ACY1, ADAM10, ADAM17, ADAM23, ADAMTS13, ADAMTS14, ADAMTS17, ADAMTS7, ADAMTS9, ADARB2, ADCY5, ADCY6, ADCYAP1R1, ADGRB1, ADGRB2, ADGRF3, ADGRG1, AEBP1, AEN, AFF4, AGBL5, AGO3, AGPAT3, AGPAT4, AGRN, AHNAK, AIF1L, AIFM2, AK1, AKAP11, AKAP12, AKAP9, AKT2, ALCAM, ALDH2, ALDH3A2, ALDH5A1, ALG3, ALS2, AMDHD2, AMER1, AMER2, AMER3, AMIGO1, AMPD3, ANAPC2, ANGEL1, ANGPT2, ANK1, ANK2, ANKEF1, ANKH, ANKLE1, ANKMY1, ANKRD18A, ANKRD33B, ANKRD34A, ANKRD42, ANKRD46, ANKRD50, ANKRD9, ANKZF1, ANO6, ANTKMT, ANTXR1, ANXA11, ANXA4, AOC2, AOPEP, AP1G2, AP1S1, AP5B1, APBA1, APBB1, APEH, APLP2, APOL2, AQP1, AQP11, AQP3, ARAP1, ARAP3, ARC, ARFGEF2, ARHGAP22, ARHGAP23, ARHGAP26, ARHGAP6, ARHGDIG, ARHGEF12, ARHGEF4, ARID3A, ARL10, ARL8A, ARMC12, ARMCX4, ARPC1B, ARRB1, ARRDC1, ARRDC3, ARRDC4, ARSA, ARSG, ARVCF, ASAH1, ASIC1, ASIC3, ASPHD1, ASPSCR1, ASTN2, ATE1, ATF3, ATF5, ATF7, ATG16L1, ATG16L2, ATG2B, ATG9B, ATP10D, ATP11A, ATP2A1, ATP6AP1, ATP6V0A1, ATP6V0B, ATP6V0E2, ATP6V1C1, ATP7A, ATP9A, ATPAF1, ATXN1, ATXN2, ATXN7L3B, AUH, AUP1, AVIL, AVL9, B3GALT6, B3GAT3, B3GNT9, B4GALNT1, B4GALNT3, B4GAT1, BACE1, BACH2, BAHCC1, BAMBI, BATF3, BAX, BBC3, BBS2, BBX, BCL11A, BCL2, BCL2L2, BCOR, BDKRB2, BDNF, BEGAIN, BEND7, BGN, BHLHE40, BICD2, BID, BIVM, BLOC1S2, BLOC1S3, BLTP2, BLVRA, BMERB1, BMF, BMP1, BMP8B, BMPR2, BNC2, BRI3BP, BRINP1, BTBD19, BTBD9, BTG2, BTN2A1, BTN2A2, BTN3A1, BTN3A2, BTN3A3, C12orf57, C15orf40, C15orf62, C19orf73, C1QL4, C1orf216, C1orf226, C1orf56, C21orf58, C2CD2, C2orf81, C2orf92, C4orf50, C5orf24, C6orf118, C6orf120, C6orf163, CABIN1, CABLES1, CACNA1B, CACNA2D1, CACNA2D2, CACNB1, CACNG4, CACUL1, CADM1, CADM4, CALCOCO1, CALML6, CAMK2B, CAMK2G, CAMKK1, CAMKK2, CAMKV, CAMSAP2, CAPN1, CAPN5, CAPS, CARMIL2, CASKIN1, CASTOR2, CATSPERG, CATSPERQ, CBARP, CC2D1B, CC2D2A, CCDC127, CCDC159, CCDC184, CCDC24, CCDC40, CCDC50, CCDC57, CCDC74A, CCDC74B, CCDC78, CCDC9B, CCN3, CCND1, CCNP, CCP110, CD164, CD2AP, CD8A, CDC14B, CDC37L1, CDC42SE1, CDC50A, CDH20, CDHR1, CDK18, CDK19, CDK20, CDK2AP1, CDK3, CDKN1A, CDON, CDS2, CEL, CELSR3, CEP170, CEP170B, CEP44, CEP89, CERS1, CERS2, CERS5, CFAP251, CGREF1, CHCHD6, CHD3, CHD5, CHDH, CHKB, CHL1, CHPF2, CHRM2, CHRNA7, CHRNB2, CHST12, CHST8, CHSY3, CIART, CILP2, CITED4, CLASP1, CLBA1, CLCC1, CLCN2, CLCN7, CLDN15, CLIC2, CLINT1, CLIP1, CLIP3, CLIP4, CLN8, CLSTN3, CLU, CMBL, CNKSR1, CNOT6L, CNTNAP1, COBL, COL18A1, COL2A1, COL5A1, COL6A2, COMMD5, COQ8A, COX10, CPE, CPEB1, CPEB2, CPNE1, CPT1B, CPT1C, CPXM1, CRABP1, CRACD, CREB5, CRIP2, CROT, CRTAC1, CRTAP, CRTC1, CRY1, CRYBA2, CRYBG2, CSDC2, CSF1, CSNK1D, CSNK1E, CST3, CTC1, CTF1, CTIF, CTRL, CTSA, CTSB, CTSD, CTSF, CTSL, CUBN, CUL4A, CUTA, CUX2, CXCR4, CYB561A3, CYB561D1, CYBC1, CYBRD1, CYFIP2, CYP4V2, CYTH1, DAAM1, DAB1, DACT1, DAZAP2, DCAF4, DCHS1, DCLK1, DDB2, DDHD2, DDN, DDR1, DELE1, DENND3, DENND4B, DENND6B, DGAT2, DGKE, DGKG, DGKQ, DHX40, DICER1, DIP2A, DIPK1A, DISP2, DLC1, DLGAP2, DMTN, DNAAF19, DNAH1, DNAJB5, DNAJC12, DNAJC16, DNAJC6, DNASE1L1, DNASE1L2, DNM1, DNPEP, DOC2A, DOCK11, DOCK4, DOCK5, DOK4, DOK7, DPH1, DPP6, DPP7, DPYSL4, DRAM1, DRC4, DRC5, DRC8, DSE, DTNA, DTX3L, DUSP10, DUSP2, DUSP26, DUSP3, DUSP4, DUSP6, DUSP8, DYNC1H1, DYNLT1, E2F5, EDA2R, EEF1A2, EEF1G, EEF2, EFEMP2, EFR3B, EGFL7, EGFR, EIF2AK2, EIF3F, EIF4G3, ELAPOR1, ELAVL2, ELAVL3, ELAVL4, ELK3, EMC7, EME2, EMID1, EMILIN2, ENHO, ENO2, ENPP2, EOGT, EPB41L1, EPDR1, EPHA2, EPHA5, EPHA8, EPM2AIP1, EPOP, EPS8L2, ERAP1, ERCC6, ERMAP, ETS2, ETV1, ETV4, ETV5, EVA1B, EVPL, EXD3, EXOC4, EXOC7, EXTL1, EYA4, EZH1, FADS3, FAHD2B, FAM110B, FAM110D, FAM131B, FAM13C, FAM149A, FAM163A, FAM163B, FAM167A, FAM171A2, FAM171B, FAM187A, FAM216A, FAM219A, FAM221A, FAM229A, FAM3C, FAS, FAT3, FAT4, FAXC, FAXDC2, FBF1, FBLL1, FBXL2, FBXL20, FBXL7, FBXO25, FBXO32, FBXO41, FBXW7, FCHO2, FDXR, FECH, FERMT1, FEV, FGF2, FHIP2A, FHIP2B, FHIT, FHL3, FHOD3, FIG4, FIS1, FJX1, FKBP10, FKBP11, FKBP1A, FKBP1C, FKBP9, FLRT1, FLYWCH1, FN3K, FNDC3A, FNDC3B, FNDC4, FNIP1, FOSL1, FOSL2, FOXC1, FOXJ1, FOXL2NB, FOXO3, FOXO3B, FOXO6, FOXRED2, FRAS1, FRAT2, FRMD4B, FRMD5, FRMPD2, FRRS1L, FSCN2, FST, FSTL4, FTCD, FTL, FUBP1, FUOM, FURIN, FXR1, FXYD6, FXYD6-FXYD2, FYCO1, FZD4, G6PC3, GAA, GABRA2, GABRE, GAD1, GADD45A, GAL, GAL3ST3, GALC, GALNS, GALNT6, GALNT7, GALT, GAMT, GARNL3, GAS6, GATD1, GBA1, GCLC, GCN1, GDF1, GDF15, GDI1, GFOD2, GGT1, GLG1, GLI4, GLYCTK, GMIP, GNPTAB, GNS, GOLGA3, GOLGA8A, GOLIM4, GOLM1, GOLM2, GPAM, GPATCH1, GPC3, GPLD1, GPR107, GPR146, GPR173, GPR3, GPR35, GPRASP1, GPRC5C, GPX1, GRAMD1A, GREB1, GREB1L, GRIA3, GRIK3, GRIN2C, GRINA, GRIP2, GRIPAP1, GRK3, GRN, GSDMB, GSS, GSTM2, GTF2IRD2, GTF2IRD2B, GTPBP3, GUCY1A1, H2AC25, H2BC5, H3-3A, H6PD, HAGH, HAGHL, HAPLN3, HAS3, HBP1, HCCS, HCN4, HCRTR1, HDAC10, HDAC4, HECTD4, HEMK1, HERC4, HERC5, HES7, HEXA, HEXD, HGSNAT, HHAT, HIBADH, HID1, HIF3A, HIP1R, HIPK3, HIVEP2, HLA-A, HLF, HMBOX1, HMCN2, HMGXB3, HMOX1, HOMEZ, HOXD10, HOXD3, HOXD9, HPDL, HPS6, HRH3, HS3ST4, HS6ST3, HSBP1L1, HSD11B1L, HSD11B2, HSD17B1, HSD17B11, HSF4, HSPA4L, HTRA1, HTT, HYAL2, HYAL3, ID2, IDS, IDUA, IFITM10, IFT140, IFT70A, IGDCC4, IGF1R, IGF2, IGF2R, IGFBP3, IGSF8, IGSF9B, IKBIP, IKZF5, IL11RA, IL17RD, IL27RA, INF2, ING4, INPP1, INPP4A, INPP5D, INPP5J, INSM1, INSR, IP6K3, IQCE, IQCJ-SCHIP1, IQCN, IQSEC1, IRF2BP2, IRF2BPL, IRF5, IRF6, IRGQ, IRS2, ISCU, ISL1, ISLR, ISLR2, ISYNA1, ITGA1, ITGA2, ITGA3, ITGB1, ITGB5, ITGB8, ITM2B, ITPR1, ITSN2, IZUMO4, JADE2, JADE3, JAG1, JAG2, JAK1, JPH3, JRK, JSRP1, KANK3, KANTR, KATNIP, KAZN, KBTBD11, KCNAB2, KCNC4, KCNF1, KCNIP2, KCNIP3, KCNJ11, KCNK1, KCNK6, KCNMA1, KCNS2, KCNV1, KCTD13, KCTD20, KCTD7, KDM4B, KHDC4, KHK, KIAA0930, KIDINS220, KIF17, KIF1B, KIF26A, KIF26B, KIF3A, KIF3C, KIF5A, KIF6, KIF7, KIFC2, KIFC3, KLF10, KLF15, KLF3, KLF9, KLHL15, KLHL20, KLHL22, KLHL24, KLHL3, KLHL30, KLHL7, KLLN, KLRG1, KLRG2, KMT2E, KREMEN2, KSR1, L3MBTL1, LAMB2, LAMC3, LANCL1, LAPTM4A, LASP1, LAYN, LBH, LCAT, LCN12, LDB1, LDLRAD4, LDOC1, LEFTY2, LENG8, LGALS3BP, LGR5, LHFPL2, LHFPL4, LHX6, LHX8, LIAT1, LIF, LIG3, LIMD1, LIMD2, LIME1, LIN7B, LINGO1, LMF1, LMNA, LONRF2, LOXL4, LPAR2, LPIN3, LRFN2, LRFN4, LRIG3, LRP1, LRP10, LRP5, LRP8, LRPAP1, LRRC24, LRRC27, LRRC61, LRRC73, LRRC74B, LRRC75B, LRRC8B, LRRIQ1, LRRN2, LSM14B, LTB4R, LTBP2, LTBP3, LUC7L3, LYPD1, LYRM1, LZTR1, LZTS3, MAB21L2, MACROD2, MADCAM1, MADD, MAFF, MAGI3, MAMDC4, MAMLD1, MAN1A2, MAN1C1, MAN2A2, MAN2B1, MAN2B2, MAN2C1, MANEAL, MANSC1, MAOA, MAP1LC3B, MAP3K1, MAP3K10, MAP3K20, MAP7D2, MAPK10, MAPK12, MAPK6, MAPK8, MAPK8IP3, MAPT, MARCHF11, MARCHF4, MARK4, MARVELD1, MAST1, MAST3, MAST4, MAVS, MB21D2, MBLAC2, MC1R, MCF2L, MCF2L2, MCFD2, MDGA1, MDM2, MDN1, MECOM, MEF2A, MEGF6, MEGF8, MEIS3, METAP1D, METRNL, MFGE8, MFSD2A, MGAT3, MGAT4B, MGRN1, MIB2, MICAL1, MICAL2, MICAL3, MICALL1, MID1, MIGA1, MIMS2, MINDY1, MINDY4, MKNK2, MKRN1, MMP11, MMP17, MMP24OS, MNT, MOAP1, MOB3C, MOK, MORN4, MPP2, MPP3, MPST, MPV17, MPZ, MROH6, MRPL51, MST1R, MTCL1, MTHFD2L, MTR, MUC19, MXD4, MXI1, MXRA7, MYCN, MYL5, MYO5B, MYO9A, MYT1, MYT1L, MZF1, N4BP2L1, N4BP3, NAB2, NACC2, NADSYN1, NAT14, NCKAP5, NCOA7, NCR3LG1, NCS1, NDEL1, NDFIP2, NDRG2, NDRG4, NDUFAF6, NDUFAF7, NECTIN4, NEDD4L, NEDD9, NEFH, NELL1, NEURL1, NEURL2, NFASC, NFE2L1, NFIA, NFIX, NHERF2, NHSL3, NINL, NIPAL4, NIPSNAP1, NKPD1, NLN, NLRC5, NME3, NMNAT2, NOA1, NOL4L, NOS1AP, NOTCH3, NOVA2, NPB, NPDC1, NPIPB13, NPLOC4, NPTXR, NQO1, NQO2, NR1D2, NR4A1, NRBP2, NRCAM, NREP, NRG1, NRP1, NRSN1, NRSN2, NTPCR, NTRK3, NUDT15, NUMA1, NXPE3, NYNRIN, OBSCN, OCRL, OGDHL, OGFR, OGT, OLFM2, OPRD1, OPRL1, OR11L1, OR14A16, ORAI3, OSCP1, OSGIN1, OXLD1, P2RX5, P2RY6, P4HTM, PACC1, PACS1, PACS2, PACSIN1, PAFAH2, PAGR1, PALD1, PALM, PALM2AKAP2, PALM3, PARP3, PARP8, PARP9, PATJ, PBXIP1, PCBP3, PCDH17, PCDH8, PCDHAC2, PCED1A, PCMTD1, PCMTD2, PCNX1, PCNX2, PCSK1N, PCYOX1L, PDE10A, PDE2A, PDE3A, PDIA2, PDK2, PDP2, PDPR, PDXK, PDZD2, PEG3, PELO, PER2, PER3, PEX6, PFKFB3, PFKM, PFKP, PGF, PGGHG, PGM2L1, PGPEP1, PHACTR1, PHF23, PHLDA3, PHLDB3, PHPT1, PHYHIP, PHYKPL, PI15, PI4KA, PIANP, PIDD1, PIGQ, PIGT, PIGV, PIGW, PIK3IP1, PILRA, PINK1, PISD, PITPNB, PITPNC1, PITPNM1, PKIA, PLA2G3, PLB1, PLCB4, PLD3, PLD5, PLEKHA2, PLEKHA4, PLEKHA6, PLEKHB1, PLEKHG1, PLEKHG4, PLEKHH1, PLEKHM3, PLK2, PLK3, PLPP5, PLPP6, PLPPR1, PLPPR3, PLSCR3, PLTP, PLXNA2, PLXNB1, PLXNB2, PLXNB3, PLXNC1, PMAIP1, PMEPA1, PNCK, PNMA3, PNMA8A, PNPLA3, PNPLA7, PNRC1, PODXL2, POLH, POLL, POLR3E, POLR3H, PPARA, PPEF1, PPIC, PPL, PPM1A, PPM1D, PPP1R3E, PPP1R3F, PPP2R2C, PPT2, PRCD, PRDM11, PRICKLE1, PRKAR1B, PRKCA, PRKCD, PRKCZ, PRKG1, PRMT2, PRNP, PROB1, PROC, PROCA1, PROCR, PROS1, PROX1, PRPH, PRR14L, PRR19, PRR5, PRR7, PRRT2, PRSS3, PRSS53, PRTG, PRUNE2, PRXL2A, PSMD2, PSMG4, PTCH1, PTCHD4, PTEN, PTPRK, PTPRM, PTPRN, PTPRO, PTPRS, PXDN, PYROXD2, QRICH2, QSOX1, RAB11FIP2, RAB36, RAB3A, RAB3B, RAB6B, RAI2, RALGAPA2, RALGDS, RAMP2, RAP1GAP, RAP1GAP2, RAPGEFL1, RASA3, RASGRF2, RASGRP2, RASSF2, RBAK, RBM19, RBM20, RCBTB2, RCN1, RCN3, REEP1, REEP2, RELB, RELL2, REM2, RENBP, RETREG3, REXO2, RFK, RFNG, RFPL2, RFX5, RGS11, RGS14, RHBDF1, RHBDF2, RHBDL1, RHBG, RHEBL1, RHOBTB1, RHOF, RHPN1, RIBC1, RIC1, RICTOR, RIMBP2, RIMS3, RIN1, RIN2, RIT1, RND2, RNF122, RNF123, RNF150, RNF157, RNF187, RNF207, RNF208, RNF220, RNF227, RNF24, RNF38, RNF5, RNPC3, RPAP2, RPS10-NUDT3, RPS24, RPS27L, RPS5, RPS6KA1, RPS6KL1, RPSA, RRM2B, RRP12, RSAD1, RSKR, RSPH3, RSRP1, RTCA, RTL6, RUFY2, RUNDC3A, RUNDC3B, RUSC2, S1PR2, SACS, SALL2, SAMD10, SAMD11, SAMD15, SAR1B, SARAF, SBK1, SCAMP1, SCAMP5, SCART1, SCG2, SCHIP1, SCML1, SCN11A, SCN5A, SCNN1D, SCRN2, SCRT1, SDC3, SEC14L1, SEC24D, SEC61A1, SECISBP2L, SEL1L3, SELENOF, SELENON, SEMA3A, SEMA3B, SEMA3D, SEMA4A, SEMA4B, SEMA4F, SEMA4G, SEMA5A, SEMA6A, SEMA7A, SEPHS2, SERINC2, SERPINF1, SERPINF2, SESN1, SESN2, SESN3, SEZ6L2, SFMBT1, SFRP1, SFXN3, SGSH, SH2D3C, SH2D5, SH3BP5, SH3D19, SH3PXD2A, SH3RF1, SH3TC1, SH3YL1, SHANK2, SHANK3, SHC1, SHC2, SHC3, SHISA2, SHISA5, SHROOM3, SIGMAR1, SIX6, SLC10A4, SLC12A4, SLC12A6, SLC12A7, SLC19A1, SLC1A1, SLC1A2, SLC20A2, SLC22A17, SLC22A5, SLC25A26, SLC25A53, SLC26A11, SLC29A3, SLC2A11, SLC2A4, SLC2A6, SLC30A1, SLC30A3, SLC33A2, SLC35B2, SLC35H1, SLC38A10, SLC38A3, SLC39A13, SLC41A1, SLC41A3, SLC43A2, SLC44A2, SLC44A5, SLC48A1, SLC4A2, SLC4A3, SLC4A7, SLC4A8, SLC67A2, SLC6A15, SLC6A17, SLC6A20, SLC6A6, SLC6A8, SLC6A9, SLC71A1, SLC75A1, SLC7A14, SLC8A3, SLC9A5, SLC9A7, SLCO3A1, SLCO5A1, SLIT2, SLX1A, SMAD1, SMAD2, SMAD6, SMAD9, SMAP1, SMARCC2, SMIM10L2A, SMIM45, SMPD3, SMPDL3A, SNAP25, SNAP91, SNN, SNUPN, SNX32, SORL1, SOX11, SOX12, SOX8, SOX9, SPACA6, SPAG7, SPATA18, SPATA2, SPATA20, SPATA25, SPATA6L, SPG21, SPG7, SPHK1, SPOPL, SPRED2, SPRED3, SPRTN, SPRY2, SPRY4, SPTAN1, SPTBN1, SQSTM1, SRC, SRCIN1, SRGAP3, SRXN1, SS18L1, SSC4D, SSC5D, ST3GAL1, ST3GAL3, ST3GAL5, ST6GAL1, ST6GAL2, ST6GALNAC4, ST6GALNAC6, STAC, STAG3, STC2, STEAP3, STK10, STK11IP, STK17A, STK32C, STK35, STK36, STON2, STOX2, STUM, STX12, STX1B, STX4, STX6, STYX, SULF2, SULT4A1, SUMF1, SUN1, SUN2, SUSD1, SUSD6, SV2C, SYN1, SYNGR1, SYNGR2, SYNPO2, SYNPR, SYT11, SYT16, SYT5, SYTL3, TAC3, TAFA2, TAGLN, TAOK1, TAP2, TAPBP, TAPBPL, TBC1D16, TBC1D20, TBC1D9B, TBCD, TBKBP1, TBX1, TBX2, TBX20, TBX3, TCAF1, TCEA2, TCTA, TEF, TEKTIP1, TENM4, TFDP2, TGFB1I1, TGFBR1, TGFBRAP1, TGIF2, THBS3, THSD7A, TIGD1, TIGD5, TIGD7, TIMP2, TLCD5, TLE4, TLE6, TM2D1, TM7SF2, TM9SF4, TMC6, TMED4, TMEM108, TMEM117, TMEM120A, TMEM120B, TMEM121, TMEM129, TMEM130, TMEM151B, TMEM170B, TMEM178B, TMEM181, TMEM231, TMEM240, TMEM248, TMEM25, TMEM268, TMEM38A, TMEM42, TMEM63A, TMEM63B, TMEM63C, TMEM80, TMEM81, TMEM86A, TMEM88, TMEM9, TMEM91, TMOD1, TMT1A, TNFRSF10B, TNFRSF1A, TNNI1, TNRC6A, TNRC6B, TNS1, TNS2, TOB1, TP53BP1, TP53I3, TP53INP1, TPTEP2-CSNK1E, TRAF3IP2, TRAF4, TRANK1, TRAP1, TRAPPC6A, TRIL, TRIM17, TRIM2, TRIM23, TRIM44, TRIM46, TRIM56, TRIM66, TRIM67, TRIM8, TRIO, TRIOBP, TSC22D3, TSEN2, TSNARE1, TSPAN11, TSPAN17, TSPAN2, TSPAN3, TSPAN4, TSPAN7, TSPO, TSPYL1, TTBK1, TTC23L, TTC34, TTC39C, TUB, TUBB2A, TUBB2B, TUNAR, TWF1, TXNRD2, TYSND1, UAP1L1, UBE3C, UCHL1, UCN, UHMK1, ULBP1, ULK2, UNC13A, UNC13B, UNC5B, UNC5C, UNC79, UNC80, UPP1, UQCRQ, URGCP, USP19, USP2, USP32, USP53, VAMP1, VAMP2, VARS2, VASH1, VASN, VAV2, VEGFA, VEGFB, VGF, VGLL4, VIP, VIPR1, VLDLR, VMA12, VPS33A, VPS36, VPS37D, VPS39, VPS4B, VSIG10, VWCE, WBP1L, WDFY3, WDR27, WDR45, WDR47, WDR59, WDR73, WDR81, WDR86, WDR97, WHRN, WNK2, WNT2B, WSB1, WTIP, XPC, YIPF6, YJEFN3, YPEL3, YPEL5, ZBED3, ZBTB20, ZBTB4, ZBTB40, ZBTB7B, ZBTB9, ZC2HC1C, ZC4H2, ZCCHC18, ZDHHC11, ZDHHC14, ZDHHC8, ZFC3H1, ZFHX2, ZFHX4, ZFP14, ZFP28, ZFP62, ZFPM1, ZFTRAF1, ZFYVE26, ZIC4, ZMAT3, ZMAT4, ZNF12, ZNF140, ZNF141, ZNF160, ZNF169, ZNF17, ZNF174, ZNF181, ZNF211, ZNF217, ZNF232, ZNF234, ZNF248, ZNF25, ZNF251, ZNF263, ZNF264, ZNF274, ZNF275, ZNF276, ZNF304, ZNF320, ZNF337, ZNF33A, ZNF33B, ZNF345, ZNF382, ZNF398, ZNF417, ZNF419, ZNF420, ZNF425, ZNF428, ZNF440, ZNF441, ZNF461, ZNF468, ZNF469, ZNF470, ZNF471, ZNF487, ZNF500, ZNF514, ZNF527, ZNF529, ZNF532, ZNF548, ZNF549, ZNF550, ZNF552, ZNF568, ZNF570, ZNF571, ZNF580, ZNF584, ZNF587, ZNF587B, ZNF589, ZNF594, ZNF595, ZNF599, ZNF605, ZNF606, ZNF610, ZNF614, ZNF623, ZNF627, ZNF652, ZNF667, ZNF682, ZNF692, ZNF703, ZNF704, ZNF71, ZNF749, ZNF750, ZNF75A, ZNF75D, ZNF773, ZNF774, ZNF776, ZNF778, ZNF783, ZNF785, ZNF789, ZNF79, ZNF791, ZNF792, ZNF81, ZNF83, ZNF839, ZNF84, ZNF852, ZNF875, ZNF880, ZNF891, ZNRF2, ZSCAN18, ZSWIM8, ZXDC, ZYX
Column: 41467_2023_38747_MOESM9_ESM.xlsx-KHSRP_KD_genes_up-gene_name
Caption: differentially expressed genes affected by circARID1A knockdown (p < 1e−16; Fig. 6f, Supplementary Data **7**)  Supplementary Data 7

Paper: PMC10319804 (part 5 of 6)
